Gene lists read by software from the paper's tables and supplementary files (Rummagene). Names were converted to human gene symbols, whatever the organism studied; row order is not kept.

Genes (582): ABRAXAS1, ABRAXAS2, ACTL6A, ACTR5, ADA, ADAR, ADPRH, ADPRS, AEBP2, AICDA, AIRE, AKAP1, ALKBH2, ALKBH3, APBB1, APC, APOBEC2, APOBEC4, ARID1A, ARID1B, ARID2, ARIH2, ART1, ASAP1, ASH1L, ASH2L, ASXL1, ASXL2, ASXL3, ATAD2, ATAD2B, ATF2, ATM, ATR, ATRX, ATXN3, ATXN7, AURKA, AURKB, BABAM2, BAHCC1, BAHD1, BAP1, BAZ1A, BAZ1B, BAZ2A, BAZ2B, BCL2, BCOR, BMI1, BOP1, BPTF, BRCA1, BRCA2, BRCC3, BRD1, BRD2, BRD3, BRD4, BRD7, BRD8, BRD9, BRDT, BRPF3, BRWD1, BRWD3, BUB3, C14orf93, CAMK4, CARM1, CBX1, CBX2, CBX3, CBX4, CBX5, CBX6, CBX7, CBX8, CDA, CDC34, CDK17, CDK2AP1, CDK5, CDK9, CDYL, CDYL2, CECR2, CHAF1A, CHAF1B, CHD1, CHD2, CHD3, CHD4, CHD5, CHD6, CHD7, CHD8, CHD9, CHRAC1, CLOCK, COP1, CREBBP, CSNK2A1, CSNK2B, CTSL, CUX1, CXXC1, DAXX, DCTD, DIDO1, DMAP1, DNMT1, DNMT3A, DNMT3B, DNMT3L, DOT1L, DPF1, DPF2, DPF3, DPY30, DTX3L, DZIP3, EDF1, EED, EHMT1, EHMT2, EID1, ELP1, ELP2, ELP3, ELP4, EMG1, ENY2, EP300, EP400, EPC1, EPOP, ERCC5, ERCC6, ERG, ESCO2, EYA1, EYA2, EZH1, EZH2, FBXL19, FBXO17, FBXO44, FBXW9, FIZ1, FKBP1A, FKBP2, FKBP5, FLYWCH1, FOXA1, FTSJ3, FUBP3, FUS, G2E3, GADD45A, GADD45B, GATAD2A, GATAD2B, GLYR1, GPS2, GTF3C4, GTF3C5, H2AZ1, HASPIN, HAT1, HCFC1, HDAC1, HDAC10, HDAC11, HDAC2, HDAC3, HDAC4, HDAC5, HDAC6, HDAC7, HDAC8, HDAC9, HDGF, HDGFL1, HDGFL2, HDGFL3, HELLS, HIRA, HJURP, HLTF, HMG20B, HNRNPA0, HNRNPA1, HNRNPA2B1, HOMEZ, HOXC10, HPRT1, HUWE1, ING1, ING2, ING3, ING4, ING5, INO80, INO80B, INO80C, INO80D, INO80E, INTS12, IWS1, JADE1, JADE2, JADE3, JAK2, JARID2, JMJD1C, JMJD4, JMJD6, JMJD8, JUNB, KAT2A, KAT2B, KAT5, KAT6A, KAT6B, KAT7, KDM1A, KDM1B, KDM2A, KDM2B, KDM3A, KDM3B, KDM4A, KDM4B, KDM4C, KDM4D, KDM5A, KDM5B, KDM5C, KDM5D, KDM6A, KDM6B, KDM7A, KDM8, KIT, KMT2A, KMT2B, KMT2C, KMT2D, KMT2E, KMT5A, KMT5B, KMT5C, L3MBTL2, L3MBTL3, L3MBTL4, LBR, LCOR, LNX1, LRWD1, MAP3K12, MBD1, MBD2, MBD3, MBD4, MBD5, MBD6, MBTD1, MCL1, MCM6, MCRS1, MDC1, MEAF6, MECOM, MECP2, MEN1, METTL8, MGMT, MIS12, MRGBP, MSH6, MSL2, MSL3, MTA1, MTA2, MTA3, MTF2, MTR, MYB, MYC, MYSM1, NAA10, NAA15, NAP1L1, NAP1L2, NAP1L3, NAT10, NBN, NCOA1, NCOA3, NCOA6, NCOR1, NCOR2, NEDD4L, NEK6, NEK9, NFRKB, NOC2L, NONO, NR0B2, NR2C1, NSD1, NSD2, OGA, OGT, OIP5, PADI1, PADI2, PADI3, PADI4, PADI6, PAG1, PARG, PARP1, PARP10, PARP11, PARP12, PARP14, PARP16, PARP2, PARP3, PARP4, PARP6, PARP8, PARP9, PAX5, PAX6, PAX9, PAXIP1, PBRM1, PBX1, PCGF1, PCGF2, PCMT1, PCNA, PHC1, PHC2, PHC3, PHF1, PHF10, PHF12, PHF13, PHF14, PHF19, PHF2, PHF20, PHF20L1, PHF21A, PHF21B, PHF23, PHF24, PHF3, PHF5A, PHF6, PHF7, PHF8, PHIP, PHRF1, PKN1, PKNOX1, POGZ, POLA1, POLR2B, PPARGC1A, PPIB, PPP4C, PRDM1, PRDM10, PRDM12, PRDM13, PRDM14, PRDM15, PRDM16, PRDM2, PRDM4, PRDM5, PRDM6, PRDM8, PRDM9, PRKAA1, PRKAA2, PRKCB, PRKCD, PRKDC, PRMT1, PRMT2, PRMT3, PRMT5, PRMT6, PRMT7, PRMT8, PSD3, PSIP1, PSMB1, PTGS2, PYGO1, PYGO2, RAD18, RAG1, RAG2, RAI1, RBBP4, RBBP5, RBBP7, RC3H1, RCOR1, RERE, REST, RFX5, RFXANK, RFXAP, RING1, RIOX1, RIOX2, RNF168, RNF17, RNF2, RNF20, RNF217, RNF40, RNF8, RPA1, RPS19BP1, RPS6KA3, RPS6KA4, RPS6KA5, RRM1, RUNX1, RUVBL1, RUVBL2, SAP30, SAP30L, SATB1, SCMH1, SETD1A, SETD1B, SETD2, SETD3, SETD4, SETD5, SETD6, SETD7, SETDB1, SETDB2, SETMAR, SFMBT1, SFMBT2, SGF29, SHPRH, SIAH2, SIK1, SIN3A, SIN3B, SIRT1, SIRT2, SIRT4, SIRT5, SIRT6, SIRT7, SKIC8, SLK, SMARCA1, SMARCA2, SMARCA4, SMARCA5, SMARCAD1, SMARCAL1, SMARCB1, SMARCC1, SMARCC2, SMARCD1, SMARCD2, SMARCD3, SMARCE1, SMN1, SMNDC1, SMYD1, SMYD2, SMYD3, SMYD4, SMYD5, SND1, SP100, SP110, SP140, SSRP1, STK31, SUB1, SUV39H1, SUV39H2, SUZ12, TADA1, TADA3, TAF10, TAF12, TAF3, TAF9, TAF9B, TCF20, TDRD3, TDRD5, TDRD7, TDRD9, TDRKH, TET1, TET2, TET3, TFPT, TIPARP, TNRC18, TOX4, TRDMT1, TRIM13, TRIM24, TRIM28, TRIM33, TRIM37, TRIM66, TRRAP, UBA1, UBA7, UBE2A, UBE2B, UBE2C, UBE2E1, UBE2E3, UBE2I, UBE2M, UBE2N, UBE2Q2, UBE3A, UBE4A, UBR1, UBR2, UBR3, UBR4, UBR5, UBR7, UHRF1, UHRF2, UIMC1, USF2, USP12, USP13, USP16, USP21, USP22, USP27X, USP3, USP46, USP51, USP7, UTY, VRK2, WDR5, WDR77, WDR82, WIZ, YEATS4, YWHAQ, YY1, ZBTB12, ZBTB33, ZBTB40, ZBTB9, ZCWPW1, ZHX1, ZHX2, ZHX3, ZMYND11, ZMYND8, ZSCAN21
Column: NIHMS2034640-supplement-2.xlsx-S_Table_1_CRISPR_Screen_D7-Gene; NIHMS2034640-supplement-2.xlsx-S_Table_1_CRISPR_Screen_D14-Gene

Paper: PMC11780541
